Paper: PMC9241446 (part 4 of 50)
Source: Rummagene, which extracts columns of genes from supplementary tables. Genes are given as human symbols even where the study used another organism, and not in the table's order.

Column: DataSheet_1.xlsx-Supplementary_file_1-Unnamed_12
Caption: R-packages limma (28) and clusterProfiler (29) respectively. The gene set libraries for GSEA ( **Supplementary File 1**)  Gene set library for GSEA  Click here for additional data file
Genes (2355): LPAR6, LTO1, MCRS1, TNIK, CORO1C, EIF3B, AGO2, IGFBP3, CHMP1B, COQ2, RPF1, ELANE, CNDP2, TERF2, SSU72, ZSWIM5, CCAR2, TAB3, GRHL2, RUNX1, WNK3, GLS, GLI3, BIRC2, SUN5, BRK1, ARV1, AFG3L2, TRPV6, NR2F2, PRKD1, RAB35, ID3, RPP25, SLC2A4, DRC4, RAB37, TRAT1, ZW10, PAX8, CDK5, H4C1, HMGCLL1, PNRC2, LTB4R2, TNFRSF21, CRLF1, HK2, SSH1, RELN, RAD17, PGLS, HS3ST5, MALSU1, RRAGC, PARD3B, NUP62, USP17L2, HPDL, ZPR1, SCN5A, EXOC7, LHPP, GUK1, SERPINA1, CAMSAP3, MMS22L, HIPK1, EIF2S1, OMG, LIPC, PCDHGA11, PIGF, PHLDB2, TRMT1, ZNF366, SUCLG2, PEX11A, PSMC1, BCL2L1, MSH2, PRPF19, CD2, PARL, HECW1, DUOX1, WAPL, HMGN5, NCBP1, CAV1, HIF1A, MELTF, WNT3, NEDD4L, PYDC2, PIK3CG, PRMT1, HEYL, JAK3, EIF2B1, FLCN, ACOX1, JADE1, CYFIP1, TOLLIP, INPP5K, TUBA4A, REST, KIF5B, TSPYL5, ACAP2, AP2M1, ATP1A2, DKKL1, RAB10, TNRC6A, CYP8B1, SIGIRR, PRKAB2, PPP3CC, ARHGAP35, CEL, AXL, POLR3C, CLDN5, RBMX, TRERF1, CDC23, HES5, MOS, WNT7B, PODXL, NDUFS7, B2M, MOV10, PDK4, BARD1, IFNG, TPP1, SLC2A9, CKAP5, GABRA6, CLIC2, AP4M1, AQP4, UROS, ABHD2, SNF8, ELMO1, OAS3, SKAP1, FUZ, OPTC, DEFB114, SNX9, ADAMTS9, MVB12B, MYC, STIM1, FXYD6, GNB4, PFN4, GPX5, RARRES2, HLA-G, CACNB3, GNPAT, PRODH2, NOP53, SUPT7L, PRL, SMAP1, SPHK1, CREB3L1, SLC6A7, TLR1, DTX1, NSMCE1, IGF2, FABP3, HES1, ADCY1, HNRNPAB, VAV1, SLC8A3, NOL11, PYGO2, PIGK, HYKK, PDZK1, LTC4S, TMEM259, IDO1, CACNB1, NFU1, TESK1, HSF1, CDH12, CCNB1, SLAMF1, ACTA1, OLFM4, PLA2G4D, SLC46A1, CSPG4, MAPK12, MAIP1, FOXJ2, OPRM1, NIBAN2, PPT1, FOXP3, BMP5, UFD1, POLR3K, POLR1G, ASZ1, CCDC88A, DPYD, PCCA, MCOLN1, ALG2, ALDH3A2, BLOC1S2, PGAP3, GTF2H1, NUP54, STX4, ABCC1, ALDOC, WNT7A, CCT6A, TTN, DES, PKIB, CFC1, CHEK2, TMLHE, NLRC3, SLC12A1, CES4A, TH, RIOX1, DHX40, POLE3, NDUFS3, PINK1, PRKN, CDC7, CEP290, ICOSLG, SCD, GSTA4, CTPS1, CABYR, SEMG1, CRYM, SLC30A2, SPINK13, SPN, PTPN3, PSMA2, AKAP13, IFNB1, RHOB, COX7B2, DAZ1, XPO5, NPPA, DCTPP1, ADCY7, BPIFB1, SDHA, NPHP3, RAB18, ASNS, IL13, PLA2G2D, MUC1, IL18, ELL3, TBX4, PARP14, SSH2, UTP25, MIF, ATAT1, FER, SLC22A14, DHX36, COA6, PDGFB, UIMC1, KCNH2, NUP50, THRSP, ADRA1A, ZFP36, AZIN1, ZBTB1, PGP, TAX1BP3, RRAGB, PTPN12, KARS1, IBSP, HNRNPL, CHAMP1, SKA2, BMP2, PCSK9, TLR2, MEX3D, NCKIPSD, GLRX, FKBP4, CAPN12, ACER2, RIPK3, ETNPPL, UBE2W, WNT6, IARS2, S100A7, BBS4, NPLOC4, NFKB1, DHRS9, SPACA4, SESN3, A1CF, GTPBP4, CYP1B1, RTN4RL1, SORL1, WAC, POMZP3, HMGB2, XRN1, SYTL4, CARD8, SCN4B, ADO, SAXO1, POLE4, GRIN2C, POLR1B, ITGB4, SLC26A6, RBKS, ATG14, APBB1, LRRTM3, MASP1, IFI16, HMGCS1, NHP2, ASAH2B, E2F8, CXCL13, BAD, ADRA2B, PASK, SOX9, DPM3, SLC9A1, CYP4F12, NUP98, AZIN2, RAB3GAP1, BFAR, PDCD5, ADAMTS12, MAPKAPK2, KLK5, GATA3, ST3GAL6, RASGRP4, CTBS, RNF41, PADI4, RARA, CYP2R1, NSMF, EGFR, NEU1, ZNF516, GOLGA8N, OTUB2, MGAT4A, SAFB, SOX4, CNTN3, NTMT2, VEGFA, SMPD3, RAB11A, IL1A, CDC14C, ZDHHC12, SKIC8, PDGFA, HERPUD1, HAT1, GABRA4, RAB39A, TRIM11, ENO1, MITF, OFD1, SETD5, PDK2, B3GNT8, NPY2R, RPP25L, MTOR, TIPRL, GUCY2D, NDUFAB1, TIMM10, FGFR1, CCL19, GTF2H3, COL6A2, LOXL2, TDRD9, PEX2, RPS6KA5, MYO1C, ATP8A1, FBXO11, CPEB2, PDCD6IP, FGF13, DHCR7, CABP1, MFSD2A, RPUSD3, RASA1, NLRP12, RNF8, ESPL1, EIF4G1, GHRHR, INSM1, CDK3, CD207, DPY19L2, RHOC, ARNT, SH3BP1, SCN8A, UBE2K, ABCA5, DPEP1, ANO7, FBXO2, HPRT1, ODAD2, CHRNB1, DHDH, CHI3L1, PKM, IFT122, VEGFB, PRKAB1, GAPVD1, CD68, SMO, FTSJ3, TERF1, TPM2, PRKCB, RNPEP, GALNT17, PLCB1, CHMP1A, PYGM, NCK1, PTGS1, SLC35B3, P3H4, NCOR1, TBX21, USP34, GLI2, APEH, SPINT2, ATG4D, ADRA1D, GDF5, IRAK1, HRAS, AGBL5, HYAL1, CPAP, TRMT6, THY1, ST8SIA5, EID3, C3, ATP2A1, RHOG, AKT2, STIM2, GALNT1, CARTPT, PAPSS2, RRAGD, SLC7A6, ACLY, CREB1, CARD16, DKK3, FOXJ1, SPG11, DLG3, KDM3B, IFNL1, PASD1, LAMTOR1, GPHN, OPHN1, RRH, ZEB1, ISL2, SLC12A2, KPNB1, RAD21, CD40LG, RYR3, ETS1, BDH2, SLC5A11, LHX1, PABPC1, ARF3, HMGA1, FGF2, FAH, LCN1, CTAGE6, SLC10A1, FXYD2, EFNB2, MTM1, POT1, GSTZ1, MAPK8IP2, LEF1, DLC1, UBAC2, F2RL1, FAP, RIPPLY1, MMP3, STOX1, MLLT11, POU4F3, CYP1A2, CDK2, WDR74, PIAS1, FGFR2, NRXN3, GTF2H5, ENTPD7, PLAUR, HSBP1, FAS, PECAM1, PER2, ATP5PD, EVC, TBPL1, GREM1, FCN1, ZC3H7B, TECRL, PTPRC, TCF21, FLVCR1, RAB7B, CDK1, ELOVL7, IRF4, HNRNPK, IRGM, CALB1, PSME1, RPTOR, PNPLA2, TYMS, LIN28A, TF, RAB23, CDKN2B, AHI1, HS6ST3, UBB, MRM1, CFTR, TSC1, SLC10A2, GPR183, FKBP9, FOLR1, PRKAR1A, ARRDC4, GALNS, SFPQ, PDCD2, CAPN10, UST, DKK1, SLC5A1, PFN1, H2BC12L, OSTM1, MYH4, SPRY3, TANK, SDR16C5, SOX15, AURKAIP1, FABP7, TGFBR3, FFAR2, BAMBI, HUWE1, SRSF7, TGFBR1, KRT14, LEP, RIN3, JAK2, AKT3, TNIP1, ATP11A, TINF2, FUT8, SMC3, HLA-DRB1, MFF, DERA, PGLYRP1, TICAM1, LRRD1, ENTPD6, EHHADH, ACVR1B, GAS2L1, ATP1B2, FOXL2, SMG7, MKNK2, EEA1, WDFY3, POLR3F, CACNG7, ANK2, TLR7, GLI1, MTBP, GORASP1, LRFN3, SULF1, ALOX15B, DRD2, CALM3, MGST3, WBP2, STAT3, SOD1, SYT1, ERH, SLFN14, SLPI, FGF7, PLA2G7, FES, RUNX3, NKD1, APOA2, FSHR, SHTN1, PNP, HMGA2, SPP1, KIF7, ISG15, RNF212, GRIN3A, ING2, POLA1, TNRC6B, VCL, SLC9A4, ACSL6, KAT5, DGKG, PICALM, NIPBL, C1QTNF3, HYAL3, GPR62, UBE2S, CBS, MAP1LC3C, DDB1, DGKH, IL36RN, GALNT4, HSPB1, TLR9, CPLX4, SNW1, POLR3A, LIAS, RYK, RAN, SAA1, EML2, RADIL, CD300LF, SYTL2, NFKBIB, SPX, SERPINI1, TPPP3, SIX4, EVL, SHPK, VCP, ADAMTS3, GMIP, APOA5, MYBPC1, MYOD1, CLN3, BAG5, HIP1R, OTULIN, LMBRD1, PRDX5, RIPK2, KIF5C, PYCARD, SP1, NCR1, CD6, RBX1, DDAH1, L1CAM, SARNP, GPN2, IL12B, PLIN5, GLUD2, MT4, CHAF1B, TRAF6, SRSF4, SLC6A3, SLC2A5, TYMP, RARB, NRBP2, ARAF, DLG4, KRT6B, NT5C3A, HIF1AN, ERMN, EHD2, FKBP1A, SCIN, PROZ, ACAA1, RAB11B, SDHC, RPL26, ARHGEF4, COLGALT1, TNF, PHF19, SCN10A, CREB3L3, MRPL44, CNPY4, PRKG1, CBR4, PPP1CA, NDUFC2, GDNF, OS9, ALPL, PTCH1, POU4F1, CYP11A1, NEIL2, POLL, PC, PSRC1, FBP1, ATP7A, DSG1, COL9A2, SLC30A10, IFT88, IRF1, LRP4, MMP9, BAG3, PSAT1, NME4, LIF, KLC1, DCXR, CCNL1, FBLN1, HSD11B1, MYL2, RPA1, USP3, NRG1, GJC1, CNGB1, SRD5A2, IL1B, NPR2, RUVBL2, ACSL3, ATP2B4, SCNN1D, USF1, IL23A, RAPGEF2, NHERF1, AVPR1A, WNT5A, TLN1, NR4A2, CERS2, WIPI2, BAIAP2, RHOJ, PCDHB2, ERI1, GOLPH3L, ING4, UGT2A3, GTF2IRD1, NMT2, LOC102723475, LIPT1, RPS6KA6, SPIDR, WNT2, SOSTDC1, CENPE, UPP1, REEP1, EXOSC6, LGALS3, NUDCD3, CFAP100, THEM4, PKD2, FAT4, LETMD1, HEMK2, NEU4, SSTR5, IQGAP2, LIMS1, H1-5, GBA3, IL27RA, THTPA, LGSN, SCG5, AKR1C4, APOC3, MYH3, ATP5F1A, SLC25A33, CD14, TAOK1, FOXO3, PKHD1, PYY, PPP2R5A, ADGRG1, ACO2, UBAP1, CHST14, PGS1, GALNTL6, KAT2B, SHANK1, SLC9A6, PRKX, TP73, PPP1R3C, INTS8, CENPH, HAGH, NRG2, TRIM16, IL4R, ZFYVE26, STAT5A, MTUS1, UQCRC2, SEMA3E, MMP2, MT-ND5, PTK2B, ALDOA, SELENOT, ACVR2A, PTH, ECE1, HTD2, PARK7, ASF1B, STK39, CCT8, SCRT2, SLC26A7, AMER1, DRC2, PLAA, VCAN, FGF8, LIN9, NME1, CKLF, KIAA0586, ASCL1, TAF7, IL2, HR, ABHD17C, SIRT6, PTPRF, ISCU, TUBGCP4, FABP6, GPRC5A, ASPH, TNNT2, HAND2, YEATS4, STXBP5, DLD, DLG1, TOB1, SUMO1, UPP2, CENPF, APOC2, ITGA2, EP300, PPIF, TMEM59, CHST5, TARBP2, RFX3, OCLN, CAVIN1, IL12RB1, FLOT1, IFIH1, ADCY5, LUC7L3, ARHGAP17, ARHGAP25, PSIP1, KCNJ3, RSL24D1, MOCS1, MYF6, VAMP3, COX19, ALOX12, RAB7A, NELL2, PRKCA, NSFL1C, CCT5, ULK2, TNFRSF4, DIAPH1, UCN, RAD51, ADAMTS13, MT3, NSUN4, PAF1, GNG2, KCNQ1, CD4, HSF2, BMP7, RNF20, AFG1L, PANO1, CAPRIN1, KEL, PLA2G2A, STS, FOS, DLL1, SMAD7, RBFOX3, SPACA3, MC1R, AKAP4, SRM, STK36, BUB1B, TEK, FKBP8, TIFAB, CXCL11, GSTA3, RILP, PEX12, CPSF4L, GPRIN1, NT5C3B, EZR, UGCG, ATP5PB, TMIGD3, ABHD12, IL1RAPL1, POLR1A, TOM1L1, NIT2, EOGT, RAC1, CROT, HERC5, TICRR, CLTRN, ATF4, HDAC9, NRBP1, RIPPLY2, CCL4, PPA1, GH2, CYP7A1, AQP2, CD81, SELENOS, STX1A, GH1, SNCA, MYBPHL, ANGPTL8, NFKBIA, POPDC1, DAB2, PLAAT3, DNM1, INTS6, FADD, TNFSF4, BCAN, MYOCD, APTX, LRP6, VAMP8, LDLRAP1, CFHR2, VPS41, ALG11, BRAF, MSH3, MAFA, ACAT1, LLGL1, PNLIP, CLC, RAD50, BCAR1, SDCBP, HTR2C, NODAL, ACOD1, WDR5, CDC42EP1, CHORDC1, BABAM1, S100A9, DEFA1, PLCD3, IKZF1, POU4F2, PLA2G4C, AURKB, RUFY1, NT5M, IFIT1, TRPA1, SMARCA4, RIMBP2, DAB2IP, CHMP2A, RASSF2, ENG, ECSCR, TCAP, PER1, PPP2CA, CNOT1, ARHGAP22, POGZ, HRC, SUCO, PDZD7, PSMC4, SKI, CACNB2, NEK11, ASB1, SLC8A1, OR56A5, SETX, ITFG2, SLC26A11, KIF20B, SH3BP5L, NR4A3, MGAT3, NT5C1B, OAZ3, AGT, PLXNB3, PI4K2B, FGR, LEO1, MT1H, HGS, RBPJ, NGF, DCLK1, GPT2, SLC9A7, ERAL1, WDR81, IL9, KIF4A, DSCAM, GXYLT1, GJD2, CDK7, ATP7B, AIF1, B4GALT3, SLC7A7, XPA, COASY, ATF1, ICE1, MAVS, ITPA, LIMA1, ATAD2B, APH1A, AKT1S1, CHMP4B, IL6, CUL4B, PSMC2, APLNR, SHANK3, FOXN1, OR56A4, ISL1, PSMC3, EPN1, ERCC1, MUC3A, BST1, RETSAT, PLA2G15, MTCL2, POMK, CNOT4, DNM3, ATF2, MACROH2A2, NRN1L, ALG14, SOAT2, PTK6, AKAP9, SHANK2, ASAH2, CYBB, HOOK3, PARP10, PHOSPHO1, COMT, ITSN2, NFIB, POR, SOX11, MYL6, LDLR, KRT16, BUD23, UBE2I, TLR4, DDX39A, MADCAM1, AGTR1, HAP1, HTR5A, TLK2, LAX1, NUDT16L1, UGP2, THBD, DEFA3, LAP3, SYNJ1, NUP210, AMPD2, RHOD, HNF1A, DYNC1LI2, CTTN, ANK3, AZGP1, DGUOK, ANG, NUP93, FLNB, VPS33A, GADD45G, ASS1, MTR, RBM22, CHST2, DHX33, PNKD, MOBP, TGFBR2, GJA5, OR4K13, RPL13A, EIF2B2, MYO7A, TP53, SMARCA5, CCDC22, TNFRSF1A, NDUFS5, TIMP1, PCSK6, LMOD3, AKAP6, AGR2, SLC2A6, GTF2H4, ROCK2, FPR3, BCDIN3D, SLC51B, DUSP16, EID2, PPP2CB, KCNJ13, TIAM1, RAF1, HAS2, PPIA, NLRC5, GRIN2B, GNB2, DDX39B, CLSPN, NCF1, SPANXA1, CDH11, NUDT5, FXYD3, VPS39, PTGDR, UPF3B, SNX3, SIK3, S100A10, DNM2, TRPC3, CYP4F8, TBX20, HECW2, CTNS, MED25, RNF139, PLXNB2, UGT1A10, IL17F, DISP3, ALDH6A1, ZNF16, OR4C13, KLF2, MUTYH, CD1A, PIAS2, PPIB, LTF, SACS, PTPN9, TEP1, LIPG, CCNH, KIF20A, CENPC, RTN4RL2, MMP14, GNL3, BCO2, C1D, PDE3B, BHLHA15, PMAIP1, CACNG5, MYL3, CCL13, COG2, ATP6V0D1, KCNS1, CCR7, BMP4, TAF1B, COPS6, PTK2, MUL1, ST7L, MAPK14, PLCE1, PHOX2B, CYP1A1, PRKACG, CPSF4, ACOT7, PF4, PRXL2A, PSMD10, KLF1, ARHGEF2, PLN, NLRX1, KIF3B, BATF, CDC25B, PALB2, POU3F4, NFE2L2, INHBA, PCCB, COMMD1, RFX1, CDO1, ATP13A2, VPS25, FCGR2B, APOA4, OPTN, SHROOM2, NEURL1, VMA12, PRKCZ, EREG, PRODH, SIRT7, SIRT4, PRKRA, VNN1, CDC16, PLPP2, FDX1, ZFP36L2, CPEB4, NCR3, LIG3, UBE2T, ADCY8, SLC22A8, CDC20, ARC, IFI44L, PRPF3, CATSPERD, SNRPA, FAN1, NPC2, CYB5R5, SULT1C2, WHR1, SCRIB, IMPACT, TARS2, DAP3, TFAP2A, ADAM9, SDF2, SCN2B, VANGL2, NT5C, PTEN, ATP1B4, PHF5A, EPHA2, MRPL22, PARPBP, KCNK18, DOP1B, MYH9, EHMT1, SEC22B, NLRP7, BLOC1S6, TSC2, SEC31A, GPR143, IFT80, UBE3A, ETFBKMT, AKR1C3, FCGR1A, TRIP6, LBP, DHX58, MYD88, PCYOX1, CYP27B1, TSPEAR, ZFYVE9, RPA3, LCP1, TLR8, CALM1, TRPV1, SSX4, LMO3, CTSG, FAAH2, ATP6V0A2, ADGRG6, PTGS2, DDX52, HSD17B1, XIAP, ADAM17, KERA, COL3A1, GPRASP3, ADAM10, G6PC2, AP1B1, DRD4, ZSCAN4, PARP9, SQSTM1, NPC1, MTF2, GUCY1B1, MBD3L1, MAP1A, CEACAM1, TNFRSF1B, EEF1A2, MIP, TUBGCP6, ADRA2A, ERN1, SGPL1, MTFR1, MT1B, CDK12, GNB5, TADA2B, TFR2, PAG1, EGFLAM, BPI, HIRA, DLL4, KMO, GLRX3, BCO1, UBE2B, E2F4, MADD, NOX1, CDC25C, POLR3D, BST2, GPM6B, ANKUB1, TAF1, HOMER1, NR1D1, F12, CAMK1, GNMT, CDK9, RIMS1, FDXR, NFATC3, CASQ2, DCANP1, EXOSC4, RHBDD1, EHD1, RFX6, PCSK2, SLC7A5, PAX2, DSC2, PHIP, STXBP2, DARS2, TPM4, XPC, TPCN2, B3GNT4, COQ7, TNFRSF12A, SYT7, TBC1D20, DRD3, HSPA4, GK, RPL29, AMFR, SULT1A3, FOLR2, APOA1, RTF1, SLC7A13, THOC5, ATP5F1C, BLOC1S5, WDR43, GLB1, CCL5, EDNRB, DDIT3, CDH23, VPS37A, FN3K, CCL20, ALDOB, ADD2, BHMT, MRE11, WDR75, ASPSCR1, DNTT, SELE, SPCS1, DNMT3L, ZFPM1, DEF8, PIKFYVE, ADAM8, CLCF1, FOLH1, DRD1, KATNBL1, ACACB, LSM5, PAEP, CNOT8, CERS1, ACTN1, MTHFD2, FLG2, TRIM25, IL3, KANK1, PTPRZ1, COX8C, TNNI3, CNTN1, RNF126, EIF4H, RND1, GCG, VPS29, IFNW1, MRPS18A, PARP15, ITGAM, GNL3L, SLC10A3, CTSB, IFNE, ITIH5, MEGF8, SHISA2, NEDD4, ALDH1A3, SHH, OR56A1, UGT1A4, THG1L, GRIN2D, TRIM13, B3GALT5, SOD2, HEY2, UAP1, PTPRK, UBC, SLC5A5, GPAM, KIT, DEFB1, TAF9B, DNM1L, HADHA, MTMR6, MYOG, USP19, SIX3, CAV3, ALYREF, CRIPTO, RHO, CTLA4, TFAM, TAS2R19, MAPK10, AMDHD2, BPGM, AZU1, SIDT2, HACD4, TWIST1, PLEKHA8, ELOVL3, GLRA1, PLAAT2, GP1BA, GDF1, CPEB3, PTP4A3, COPG1, INF2, AXIN1, GPR176, KDM6B, POFUT2, ELF1, TAF6, ARRB2, SCFD1, KANSL2, ARTN, PHKA1, RGCC, MMP12, EFEMP1, LSG1, TGM2, ESR1, APOC1, RAB27A, SYNE2, DPM2, ATP6V1B1, APOH, SCN11A, ERBIN, DACT2, MID2, GHRL, SLC3A1, SMAD6, RIMS3, MLF1, GTF2F1, OR7C2, PITPNM1, INS, HSPA2, RPA2, GPD1L, CMKLR1, STAC3, VEGFD, COPS8, TNIP3, SEMA3B, NUAK1, FXYD1, TOPORS, TNNT1, TRIP13, DTL, MGARP, TBX3, TMEM17, CHFR, RAB32, DCHS1, GAB1, ATP6V0D2, HHEX, RAD23B, SRSF6, ITGA6, PEX16, ADGRL1, SLC25A19, PPM1A, PREB, EXOC5, GPER1, TBC1D23, CTR9, CYLD, ERCC2, SMG6, GABBR1, PFKM, ZG16, PIGM, P2RX7, GLIS2, PPP1R3D, MTSS1, PTPRJ, RAMP1, BMP6, HNF4A, CPTP, TP63, ABCD1, CAMSAP2, THRAP3, HCK, CATSPERG, RPS27, APOE, IL34, NDC1, BAZ2A, FOXP1, NT5C1A, SRPK1, UBE2N, RAPGEF3, PSMG2, GUCA1B, CRHBP, CORO7, CORO1B, CALY, OSR2, GPM6A, MRTO4, CYP2U1, XRN2, SETMAR, CHODL, CHAC2, SIRT2, TBC1D7, AP1AR, PIGN, RNF103, RHOH, S1PR1, BAAT, BICD2, SMC5, SGCZ, TOMM22, CDA, ACVR1C, IL4, WNT16, CHMP5, TOMM40L, SPMAP2, PRKAA2, ASCC3, PSMC5, MYL9, ST20-MTHFS, CATSPER1, APC, MTNR1B, PIP5K1A, TET2, DSEL, HSPE1, KCNJ2, LIX1, CBX3, VPS52, POMGNT2, HYOU1, PACSIN3, TSEN54, INSRR, DOK7, KCNS2, SRPRB, TBC1D21, KIAA1217, MSS51, FAR1, EPHA4, COPS5, CBY1, MYADM, EMP2, MARCO, MAGEF1, AGTR2, CDH3, NEIL3, ROBO1, WASL, AGO4, SLC25A31, ATOX1, CHMP3, CLIP1, VTN, MICB, MMD2, CLU, VPS13A, PNPLA3, CST3, SLC25A12, PIK3C2G, STING1, GCAT, TATDN3, HLA-E, CPM, PUM1, ABCG1, SLIT2, GATA6, CALR, NECTIN2, LGALS9, GANC, TULP4, JCHAIN, ATG13, TMEM79, INPP4A, CCL21, MTHFD1, PDCD10, POU5F1, ATR, RFX5, ALDH5A1, PFKL, STAM, MBD3L3, BHLHE40, CRH, ADCY4, PSMD11, DAP, ZNF385A, LMTK2, KCNG1, SUPV3L1, KCNJ12, GCK, TRPM2, FEZ1, UXT, PLA2G4A, SLC7A8, SOX18, PDCD1LG2, RBL1, AKT1, PPARGC1A, GALT, AJUBA, SPINK14, CDH13, PKP2, EYS, KYAT3, KCNJ15, ASIC3, SLC22A12, SAXO6, CYP26C1, PRKD2, CYBA, PAQR6, BCL2, DYNC2I1, GPIHBP1, ATP1B3, GPR4, CRLS1, BGN, PRSS2, GRK2, NLRP3, CCDC88B, TALDO1, VCAM1, ACVR2B, PIK3CA, KCNJ9, GGTLC3, CORO1A, WNT1, HEY1, SLC12A9, RAB13, RHCG, MGST2, PDGFRA, CDK5RAP3, RUNX2, KRI1, KLF4, CCP110, DOK5, CCR5, XCL1, KIF18B, PPARG, OPA1, RBM4, TK2, GRB10, MTHFD2L, SLC39A13, IFT74, PMVK, CEP63, WRAP53, TCP11, GOLPH3, TRIM21, PLAT, TLR6, RB1CC1, HASPIN, NMRAL1, SLC13A1, NME2, NUP155, TM9SF4, EEF1E1, AQP9, CD9, SMTN, CHERP, BBS10, PTGES, GGCT, EXT1, GCM2, MAPK11, SLC25A32, MTHFD1L, DDX60, SASH3, TRIM54, HPCAL4, POLE2, ST3GAL1, TNIP2, WNT8B, MRPS21, DEGS1, DDHD2, SCP2D1, TEC, GAK, UROD, C1QTNF4, DYNC1H1, ZC3H12A, MAPK13, HPSE, RHOQ, ULK1, BCL3, CCL2, GABRG2, C1QTNF12, EXOSC3, SELENOP, TAF9, VAV3, TAF6L, MAPK3, HDAC6, PEX13, CFLAR, PSME3, THBS4, RAB34, PTPN13, TRIM15, CDAN1, AGO3, ITCH, RBL2, PYCR2, GRB7, NDC80, MRPS18C, ACE2, VPS35, NUP153, FILIP1L, GDF2, IGF1, LPA, EYA4, OTC, AQP1, GPR32, SLC25A10, KAT6B, BMAL2, WNT4, SF3B3, OXA1L, F2, GABRG3, KLRK1, RFC1, LARP4B, MT2A, CHMP4A, ALDH8A1, TFG, OBSL1, TLR3, TMEM64, TNFSF9, GLS2, NTF3, HSPA1A, DCLRE1C, BAIAP2L2, KIF2C, HS3ST4, MORF4L1, MAML1, IMPDH1, NMU, SFRP1, CIB1, SLF1, KLHL41, DLK2, CLK1, SLC25A15, OPN1SW, IFITM1, TRMT112, HJV, APP, ZNF335, VIL1, BIRC7, ABCA12, MAPT, SYNDIG1, SLC5A8, CDK13, ADRA1B, FCHSD1, PPM1F, VAPB, SLC22A4, HSPA1B, HOOK1, SLC5A6, SLC7A9, CNOT7, SDSL, NIPA2, PFN2, PREX1, CXCL12, NOS1AP, DGKQ, EEF1A1, MAPRE1, GAL3ST3, DCN, BCL6, PSMA1, RAP2A, GAS6, RAB17, PKIA, GCN1, FIP1L1, CAPZB, SRRM1, CLASP1, HMBS, JARID2, CLRN1, GGT1, ABCA6, RABGGTB, UGT1A8, IRF5, ATP8B1, CYP2A7, HMGB1, APOM, NUCKS1, HRG, TRAPPC12, MDFI, APLN, ADSS1, UQCRC1, WNK2, PARVA, RELA, PROC, TYRO3, MAML2, PGA4, ABCG5, SUPT6H, PEX3, NFYC, ATP1B1, PRPF6, HAVCR2, ZFPM2, CDK5RAP2, SPRY4, MTO1, CNIH2, RAB5A, ANO6, SLC30A1, PRPF31, DHFR, EPHA1, CHCHD6, RCAN2, PBRM1, CDC42, PPP1CB, TMSB4X, TRIB1, GAP43, MLKL, REEP2, SUFU, ERBB3, SRR, ARPC1A, PIK3R2, FGA, MRPL24, LPIN1, ALB, CTAGE1, NFATC2, HLA-C, OR6C3, ZNF277, EIF3G, SNX19, SEMA4D, MYLK, ADAMTSL1, LILRB4, PSMC6, CD24, MT1A, HCN2, IL38, APOBEC3B, ATP4B, GABRA5, DCLRE1A, SHISA7, ATM, APOB, COL4A1, APOBEC3C, SEMA4C, STK25, MYO1G, WDR73, SCX, IL7, RAB14, RAB38, RAP1A, BAX, CD44, EPHX2, ABCD2, GTPBP3, RNF168, RETREG3, LIG4, IAPP, CHMP2B, HOXA11, NF1, EPS8, ASXL1, MMP13, TRIM14, RUFY3, TAOK3, CCT7, TMCC1, CALM2, ATP1A1, OGFOD1, SENP2, ALG10B, MGLL, NOD1, CYGB, CTSS, CYP39A1, ENGASE, PIK3CB, PGM2L1, HAX1, CD244, PTPN22, ANXA1, MAPKAPK3, PI4KA, LCE1D, DEFA4, ACADSB, PRPF39, RBCK1, BMPR1B, FKBP1B, COL1A1, CLPTM1, SULF2, NFS1, PML, ROBO2, SMS, LAMB2, APIP, ANKRD1, CD209, SLC52A2, PEX5, GLUD1, SDC1, RGPD4, BRMS1, SFRP2, LILRB1, NELL1, UBA52, SLA2, UBXN1, WT1, GRM3, ADCY6, GINS4, APCS, WDR35, DACT1, HIPK2, CAPZA2, LRCH1, GATA1, P2RX4, SFRP4, VLDLR, TRAFD1, CD8A, ASB9, ART4, C3AR1, NKX2-5, RPL11, PHACTR1, HAND1, TET1, NOCT, DCSTAMP, SLC27A1, RAD51B, NR5A2, SMURF1, FGF10, TC2N, SEMA4G, SIRT1, IDO2, PDXP, CRPPA, FGF23, FBN1, HKDC1, CYP3A4, PPP2R1A, SERPINB3, DKC1, TCP1, USP51, RIT2, KIF16B, MINPP1, CIAPIN1, ERCC4, ARHGAP32, SCO1, ZNF675, ITGB1BP1, MTMR4, ATP6V1H, OTUD1, DDT, EIF4EBP2, UPRT, CYP24A1
